Source: Rummagene, which extracts columns of genes from supplementary tables. Genes are given as human symbols even where the study used another organism, and not in the table's order.

Genes (12): ACLY, CS, IDH1, DLAT, ACO2, MDH2, FH, IDH2, DLST, IDH3A, DLD, MDH1
Column: spectrum00814-21_supp_7_seq19.xlsx-Sheet4-Unnamed_0

Genes (17): ATP5PB, ATP5F1A, COX4I1, UQCRC2, ATP5MF, ATP5PO, UQCRC1, ATP6V1A, ATP6V1E1, UQCRFS1, PPA2, NDUFS3, ATP5F1B, ATP5F1C, CYC1, ATP6V0D1, MT-CO2
Column: spectrum00814-21_supp_7_seq19.xlsx-Sheet5-Unnamed_0

Genes (100): MVP, CTSS, SIRPA, PSMD12, LAMP2, LAMP1, RAB5C, PTPRJ, TYROBP, SURF4, ARPC5, NCKAP1L, RAP1B, PPIA, PNP, GLB1, HLA-B, NPC2, OSTF1, STXBP2, LAMTOR1, SNAP23, S100A11, RNASET2, CHI3L1, PGAM1, DGAT1, ARMC8, DDX3X, PLAUR, HLA-A, PSMD7, MAN2B1, ITGAV, AHSG, TMT1A, PAFAH1B2, UBR4, CNN2, CTSZ, CD63, CD44, GNS, TUBB4B, CTSD, RAP2B, SPTAN1, GMFG, PSMD1, DOCK2, PRDX6, C3, SRP14, CD33, LGALS3, SERPINB10, TRAPPC1, IGF2R, ROCK1, ITGAM, TOLLIP, ALAD, HLA-C, VAT1, DPP7, TOM1, DYNC1LI1, ATP6V1D, CTSA, IMPDH1, EEF1A1, LTF, PYGL, SERPINB6, FCER1G, PLEKHO2, HEXB, MIF, ALDOA, AMPD3, HSPA1B, ACP3, ACTR2, NEU1, PDXK, ATP6V0A1, B2M, RAB7A, PSMD13, CSTB, PSMD2, PECAM1, LAMTOR3, PDAP1, PPIE, SDCBP, RHOA, ANXA2, CD47, PYGB
Column: spectrum00814-21_supp_3_seq15.xlsx-Sheet2-Unnamed_0

Genes (57): RPL19, MRPL39, EIF3F, AARS1, RPL8, WARS1, RPL28, RPL23A, RPL36, RPS28, RPS10, EIF2AK2, RPS8, DDX3X, EIF5, HARS2, RPS6, AIMP1, RPS25, LARP1, HBS1L, RPS5, TARS1, EIF3J, RPL18, EEF1D, EIF2B4, RPS15A, RRBP1, RPL32, MRPS27, RPS27, RPL17, EIF2B1, RPL10, CARS1, RPS21, FARSA, TARS2, RPS17, ABCF1, EIF4B, MRPL46, RPL26, RPL36AL, EEF1A1, EIF4G3, RPL38, RPS19, RPL5, RPS24, FAU, RBM4, RPL35, MRPL19, RPLP2, NACA
Column: spectrum00814-21_supp_3_seq15.xlsx-Sheet3-Unnamed_0

Genes (63): RBM5, NUP133, NUP43, SRRM2, DDX39A, SF1, RANBP2, IK, CPSF1, DDX46, PPIE, SF3B4, SNRNP70, SNRPF, SNU13, SNW1, PABPN1, HNRNPH3, NONO, SRSF4, HNRNPA3, RNPS1, POLR2H, NUDT21, DCPS, POLR2B, LSM6, U2AF1, CPSF7, MTREX, SNRPD1, PUF60, ZC3H11A, HNRNPH2, HTATSF1, PRMT5, PSPC1, YBX1, NUP214, FIP1L1, PRPF38A, NUP85, PRPF3, NCBP2, SF3B2, SRSF3, SRSF5, NUP205, HNRNPR, SNRPE, GTF2F1, CDC5L, PPIH, HNRNPL, LUC7L3, UPF1, LSM3, DDX5, HNRNPD, NUP62, ELAVL1, PRPF4, TRA2A
Column: spectrum00814-21_supp_3_seq15.xlsx-Sheet4-Unnamed_1

Genes (36): ARHGAP18, ROCK1, NUP62, SPTAN1, BIN1, DSTN, RHOA, ACTR2, RANBP1, RASA1, SSH3, CAPN2, MTPN, CDK5, NUMA1, ARHGEF2, CHMP2A, CFL1, NCKAP1L, BAIAP2, MARK2, RDX, SPTBN1, SCIN, ARF1, CAPG, SMC1A, APOA1, RANBP2, PFDN2, CDC42, DCTN1, ARPC5, PXN, GMFG, STMN1
Column: spectrum00814-21_supp_3_seq15.xlsx-Sheet5-Unnamed_0

Paper: PMC8693926
